Paper: PMC3064107
Gene lists read by software from the paper's tables and supplementary files (Rummagene). Names were converted to human gene symbols, whatever the organism studied; row order is not kept.

Column: 1329.nxml--Gene
Caption: exhibited association P values with MetS meeting nominal significance levels (meta P < 0.05) (**Table 3**)  Meta-analysis among studies of 16 top SNPs (one per gene) for their association with MetSGCKRC2orf16ZNF512CCDC121ABCB11TFAP2BLOC100129150LPLTRIB1LIPCLOC100128354BUD13ZNF259APOA5CETPLOC100129500
Genes (11): SPATA31H1 TFAP2B CETP ZNF512 BUD13 ABCB11 GCKR CCDC121 ZPR1 LPL APOA5

Column: 1329.nxml--Hugo
Genes (13): TRIB1 TFAP2B ZPR1 LIPC LPL BUD13 ZNF512 ABCB11 APOA5 CETP CCDC121 SPATA31H1 GCKR
